Paper: PMC7343835
Source: Rummagene, which extracts columns of genes from supplementary tables. Genes are given as human symbols even where the study used another organism, and not in the table's order.

Column: 41598_2020_67603_MOESM2_ESM.xlsx-RNA-seq_raw_data-gene_name; 41598_2020_67603_MOESM2_ESM.xlsx-padj_0_05-gene_name
Caption: between the injected and non-injected groups. The total numbers of detected genes ranged from 9,**1**  Supplementary file 2
Genes (109): ABI1 ACTR2 ARFIP1 ARL5A ATP5PD BRD8 CALM2 CASC3 CASKIN2 CASP8AP2 CCNA2 CDKAL1 CFAP300 CFL1 CLPTM1L CSNK1G3 DDX59 DERL2 DKK3 DYNLL1 DYNLL2 EIF4G2 EIF5 ENDOV FAM117A FAM117B GNA11 GNB2 GOLGA7 GRPEL2 H1-2 HIGD2A HMGB2 IDE IQGAP1 KIF5B KLHL36 LAD1 MARK2 MAT2B MED21 MIER1 MKLN1 MSH2 MSX1 MT-CO1 MTFR2 NCAPG NUBP1 NUCLEOLIN OLA1 P4HA3 PAPOLG PDXDC1 PHACTR3 PLAA PLEKHB2 POMP PPIP5K2 PPP1CB PPP6R3 PRG4 PRPF8 PSMA3 PSMD1 PSMG1 RAD21 RANBP2 RGS2 RNASEK RNF145 RPIA RPL17 RRBP1 RSU1 RUNDC3B SELENOT SENP6 SEPTIN11 SEZ6 SF3B1 SIX3 SLC25A31 SLC35A3 SNAPIN SNRNP27 SNX10 SPTLC1 SREK1IP1 STK38 STRIP1 TRIP12 TTC39C TTC5 UBE2C UBE2I UCHL3 UNCX USP53 UTP6 VCP WDR48 WDR75 YBX2 YIPF5 YPEL3 YTHDF3 ZBTB33 ZNF292
